Paper: PMC8822708
Source: Rummagene, which extracts columns of genes from supplementary tables. Genes are given as human symbols even where the study used another organism, and not in the table's order.

Column: 12987_2021_299_MOESM1_ESM.docx-1-Target
Caption: Detailed methodology can be found in the Additional file **1**  Additional file 1: Figure S1. Gating strategy and enumeration of individual EEV populations. Figure S2. Enumeration of total EEV. Figure S3. Percentages of total CSN-EEV do not differ between patient groups. Table S1. Flow cytometry antibodies. Table S2. Western blot antibodies, and Supplemental Materials and Methods consisting of detailed experimentation
Genes (5): CD63, CD9, CDH5, GOLGA2, PECAM1
